Paper: PMC12209827
Gene lists read by software from the paper's tables and supplementary files (Rummagene). Names were converted to human gene symbols, whatever the organism studied; row order is not kept.

Column: ccr-24-3435_supplementary_figure_s6_supps6.pdf-0-ER_Status_b
Genes (28): PPP1R14C FUT3 AGR3 ANXA9 TRPV6 CLDN8 PSAT1 KYNU PDZK1IP1 SERPINA5 SOX11 SLPI ESR1 B3GNT3 TFAP2B TDRD1 MUCL1 THSD4 LPAR3 GATA3 TMEM150C PROM1 GFRA1 CA12 SPMIP5 TBX3 GRAMD2A CLCA2

Column: ccr-24-3435_supplementary_figure_s6_supps6.pdf-0-Unnamed_0
Genes (12): GFRA1 ESR1 TRPV6 NKAIN1 AGR3 GREB1 SERPINA5 CA12 TFAP2B SUSD3 CLCA2 HPN
